Gene lists read by software from the paper's tables and supplementary files (Rummagene). Names were converted to human gene symbols, whatever the organism studied; row order is not kept.

Genes (10): HLA-A, HLA-B, HLA-C, HLA-DPB1, HLA-DQA1, HLA-DQB1, HLA-DRB1, HLA-DRB3, HLA-DRB4, HLA-DRB5
Column: 41531_2021_231_MOESM4_ESM.xlsx-Sheet1-Supplementary_Table_3_Meta-analyses_of_different_HLA_allele_association_with_PD_sorted_by_gene_then_by_p-value
Caption: loci were included (setting the Bonferroni corrected threshold for statistical significance on α = **3**)  Supplementary Data 3

Paper: PMC8455634
